Paper: PMC8785983
Gene lists read by software from the paper's tables and supplementary files (Rummagene). Names were converted to human gene symbols, whatever the organism studied; row order is not kept.

Column: CTM2-12-e658.nxml--Unnamed_0
Caption: 1A. Analysis of tissues from patients of the first site (University of Florida) yielded 11**3**  Upregulated proteins in CLTI amputation specimens identified at both sitesGene IDADH1BAKR1C1AMBPCFL1DDX39BF13A1FTLMYH10MYO1CPA2G4PPIATNPO1
Genes (12): MYH10, MYO1C, F13A1, PA2G4, PPIA, DDX39B, AMBP, TNPO1, FTL, CFL1, AKR1C1, ADH1B
